Paper: PMC4831808
Gene lists read by software from the paper's tables and supplementary files (Rummagene). Names were converted to human gene symbols, whatever the organism studied; row order is not kept.

Column: pone.0153546.s005.docx-0-Unnamed_2
Caption: cohort as assessed by IT-PGM. Alterations of some genes were verified by Sanger sequencing (**S4 Table**)  Validations of altered genes by DNA Sanger sequencing.(DOCX)  Click here for additional data file
Genes (10): APC, EGFR, KDR, KRAS, MLH1, PDGFRA, PTPN11, RET, STK11, TP53

Column: pone.0153546.s003.docx-0-S2_Table_List_of_50_genes_covered_by_Ion_AmpliSeq_Cancer_Hotspot_Panel_v2
Caption: 207 amplicons covering “mutation hotspots region” in 50 tumor-related susceptibility genes and protective genes (**S2 Table**)  List of 50 genes covered by Ion AmpliSeq™ Cancer Hotspot Panel v2.(DOCX)  Click here for additional data file
Genes (10): ABL1, BRAF, EGFR, FGFR1, GNAS, JAK2, KRAS, NPM1, PTPN11, SMO

Column: pone.0153546.s003.docx-0-S2_Table_List_of_50_genes_covered_by_Ion_AmpliSeq_Cancer_Hotspot_Panel_v2_1
Genes (10): AKT1, CDH1, ERBB2, FGFR2, GNAQ, JAK3, MET, NRAS, RB1, SRC

Column: pone.0153546.s003.docx-0-S2_Table_List_of_50_genes_covered_by_Ion_AmpliSeq_Cancer_Hotspot_Panel_v2_2
Genes (10): ALK, CDKN2A, ERBB4, FGFR3, HNF1A, IDH2, MLH1, PDGFRA, RET, STK11

Column: pone.0153546.s003.docx-0-S2_Table_List_of_50_genes_covered_by_Ion_AmpliSeq_Cancer_Hotspot_Panel_v2_3
Genes (10): APC, CSF1R, EZH2, FLT3, HRAS, KDR, MPL, PIK3CA, SMAD4, TP53

Column: pone.0153546.s003.docx-0-S2_Table_List_of_50_genes_covered_by_Ion_AmpliSeq_Cancer_Hotspot_Panel_v2_4
Genes (10): ATM, CTNNB1, FBXW7, GNA11, IDH1, KIT, NOTCH1, PTEN, SMARCB1, VHL

Column: pone.0153546.s004.xlsx-Sheet1-Gene
Caption: 62 nonsynonymous coding variants of 26 genes were found in the cancer-specific COSMIC database (**S3 Table**)  Genetic landscape of variants detected by IT-PGM.(XLSX)  Click here for additional data file
Genes (26): APC, CDH1, CDKN2A, EGFR, ERBB4, FBXW7, FGFR2, HNF1A, HRAS, IDH1, KDR, KIT, KRAS, MLH1, NOTCH1, NRAS, PDGFRA, PIK3CA, PTEN, PTPN11, RET, SMAD4, SRC, STK11, TP53, VHL
